Gene lists read by software from the paper's tables and supplementary files (Rummagene). Names were converted to human gene symbols, whatever the organism studied; row order is not kept.

Genes (217): ADD3, AKAP9, ANKRD11, ANKS1B, ARGLU1, ATAD2, ATG10, ATP5F1B, ATP5PB, ATRX, BAZ1A, BBX, BCAT1, BMI1, BPTF, BTF3, BUB1B, C1QBP, CABLES2, CACYBP, CALD1, CAPRIN1, CASC3, CBX3, CCAR1, CCDC144A, CCDC18, CCDC25, CCDC73, CCDC90B, CCT2, CDK5RAP2, CEP290, CEP57, CFDP1, CHD9, CHORDC1, CKB, CLEC2D, CSPP1, CUL4A, CWC15, DARS1, DAZAP1, DCAF13, DDHD2, DDX10, DDX11, DEK, DHFR, DHX9, DIAPH1, DNAJC2, DNMT1, DNTTIP2, EEF1B2, EEF1D, EEF2, EIF1AX, EIF2B1, EIF2S1, EIF3C, EIF3H, EIF4G2, ENO1, EPB41L2, EPRS1, ETS1, FAIM, FAM107B, FAM111B, FAM133B, FASN, GADD45A, GNL3, GOLM2, GON4L, GPBP1, GTF2I, H3-3A, HBS1L, HMGB3, HMGN2, HMGN5, HNRNPA1, HNRNPD, HNRNPL, HSPA9, HSPD1, HTATSF1, IL7R, KCTD3, KIAA0586, KIF2A, KPNB1, LARS1, LMNB1, LONP1, LSM14A, LUC7L3, LUZP1, MATR3, MCM4, MFGE8, MIA3, MPHOSPH10, MPHOSPH6, MRPS23, MTF2, NACA2, NAP1L1, NAP1L4, NASP, NEURL1B, NKAPD1, NKTR, NOP58, NPM1, NUCB2, NUDT4, NUP50, PAIP2, PCM1, PDCD5, PDHA1, PHB2, PMS2, PNN, PNRC2, POLR3D, POLR3G, PPP4R2, PRDM2, PRPF38B, PSIP1, PSMA3, PSMA4, PSME1, R3HDM1, RAD21, RBBP6, RBM25, RBM39, RNASEH2B, ROBO1, RPL11, RPL14, RPL15, RPL17, RPL23, RPL23A, RPL3, RPS14, RPS17, RPS21, RPS24, RPS25, RPS27, RPS27A, RPS3, RPS7, RPS9, RRP7A, RSL1D1, RSL24D1, RSRC1, SAE1, SAFB, SERBP1, SET, SKP1, SMARCD1, SMARCE1, SMC1A, SMC2, SMC3, SMC4, SMN1, SRP14, SRP72, SRRM1, SSB, SSBP1, SSRP1, ST13, STMN1, SUB1, TBC1D4, TCERG1, TERF1, TFAM, TFDP1, TMPO, TOMM40, TOP2A, TOP2B, TSPYL2, TSR1, UBA2, UBN1, UIMC1, UQCRB, UTP23, VPS13B, WTAP, XPA, XPO1, YARS1, YARS2, YTHDC1, ZBTB44, ZC3H15, ZC3H7A, ZMAT1, ZNF207, ZNF254, ZNF292
Column: 41375_2022_1621_MOESM15_ESM.xlsx-Dataset_S2-Unnamed_2
Caption: of m6A marks in mRNA function relates to the location of the modification [1, **2**]  Dataset S2

Genes (259): ACAA2, ACTB, ADARB1, ADNP, AKAP12, AKAP9, AKNA, ANKRD11, ANKRD12, ANKRD36, ANKRD36B, ANP32B, ANP32E, ARGLU1, ARHGAP30, ARHGAP5, ARID5B, ARIH1, ARK2C, ARL6IP5, ARRDC4, ATF4, BAZ1A, BAZ1B, BCL2, BCLAF1, BMI1, BPTF, BRD9, CALD1, CALM2, CALR, CAMK2B, CAMTA1, CAPZA1, CCDC63, CCDC82, CCDC88A, CDC42SE1, CDH4, CDYL, CEP85L, CIRSR, CLPTM1L, CNNM4, CNOT12, COA7, COX7C, CREBZF, CSNK1G2, CTNNB1, CYB561D2, CYCS, DBF4, DDX24, DDX3X, DDX42, DDX55, DGKG, DHRSX, DUSP1, EBF1, EFNB2, EIF2AK1, EIF2B1, EIF2S2, EIF3A, EIF4E2, EIF5A, EIF5B, ENO1, ENY2, FAM107B, FAM111A, FAM120B, FAM193A, FAM20C, FLI1, FTH1, GMFG, GOLM1, GPATCH2, GRIK4, GTPBP6, H2AX, H2AZ2, H4C16, HBEGF, HHAT, HMGCL, HNRNPA0, HNRNPA3, HNRNPM, HSPA1A, HSPA1B, HUNK, IER5, IFFO2, IFNAR1, ITSN1, JSRP1, JUN, JUND, KCNJ18, KCNMB3, KDM5A, KMT2E, KRCC1, LARP1, LGMN, LOC102724594, LUC7L3, MACF1, MAP1A, MAP1B, MAP3K1, MBNL2, MDK, MDM2, MEF2C, MEN1, METAP2, MIER1, MKI67, MPHOSPH8, MPPED1, MRPL12, MSN, MT-CYB, MT-ND6, MYC, MZT2A, N4BP2L2, NASP, NBPF14, NBPF19, NDUFV3, NECAP1, NFE2L1, NFIC, NIPBL, NKTR, NME3, NOP56, NOTCH2, NSD3, NSRP1, OARD1, OGA, OXR1, P2RY8, PABPN1, PCM1, PELP1, PGRMC2, PHACTR3, PLPP5, PMAIP1, PNN, POLE3, POLR1F, PPIG, PPP1CC, PPP1R15B, PPP2CA, PPP4C, PRKAR1B, PRKCZ, PRPF38B, PRRC2C, PTP4A2, RABL6, RAD1, RALBP1, RASGEF1B, RBM25, RBMX, RERE, REST, RFC1, RICTOR, RLIM, RSPRY1, RTN4R, RUNX1, SDE2, SEC61A1, SEC62, SET, SETSIP, SFPQ, SFSWAP, SHC4, SHOC2, SLC7A5, SMARCC1, SMIM15, SMN2, SMPD4, SNTG2, SOCS4, SON, SOX11, SOX4, SPCS2, SPEN, SPI1, SREK1, ST8SIA4, STK11, SUB1, SURF6, SYK, TAF7, TBCA, TCP10L, THAP3, THRAP3, TLE4, TMEM132C, TMX4, TNFRSF10B, TPRN, TRIM44, TRIM8, TRPM2, TTLL8, TUBB4B, TUT7, UBE2S, UPF3A, UPF3B, USP1, USP38, USP47, USP8, USP9X, VCPIP1, VEGFA, VIRMA, WAC, WAPL, WDR43, XKR7, XRRA1, YTHDC1, ZBTB24, ZC3H11A, ZC3H13, ZCCHC7, ZFC3H1, ZFP36L1, ZFP62, ZNF146, ZNF292, ZNF609, ZNF703, ZNF768, ZNHIT6
Column: 41375_2022_1621_MOESM14_ESM.xlsx-Dataset_S1A-Unnamed_4
Caption: profiling of efficiently transdifferentiated cells, which was validated by the shift in the corresponding CD**1**  Dataset S1

Genes (1265): A1BG, AATF, ABCA1, ABCG1, ABHD17A, ACAP2, ACSL3, ACTB, ACTG1, ADAM10, ADD3, AFF2, AFTPH, AGGF1, AHSA1, AIG1, AIMP1, AK6, AKAP10, AKAP11, AKAP13, AKAP9, AKIRIN1, ALDH16A1, ALG13, ANKDD1A, ANKHD1, ANKHD1-EIF4EBP3, ANKRD11, ANKRD12, ANKRD13A, ANKRD17, ANKRD30BL, ANKRD36, ANKS1A, ANKS1B, ANLN, ANO6, ANP32B, ANP32E, AP1S2, AP3B1, APBB1IP, APBB2, APC, APIP, APLP2, APOBR, APPL1, AR, ARAP2, ARC, ARCN1, ARFGEF1, ARGLU1, ARHGAP18, ARHGAP26, ARHGAP5, ARHGEF7, ARID1A, ARID2, ARID4A, ARID4B, ARL17B, ARL6IP5, ARPC3, ARPP19, ARSD, ASCC2, ASGR2, ASXL1, ASXL3, ATAD2, ATAD3B, ATAD5, ATF4, ATF6, ATF7IP, ATG10, ATG3, ATP11C, ATP5F1A, ATP5F1B, ATP5F1E, ATP5ME, ATP5PB, ATP6V0C, ATP6V1E1, ATRX, BAZ1A, BAZ1B, BAZ2B, BBX, BCAT1, BCL3, BCLAF1P2, BDP1, BIRC2, BLK, BLTP1, BMI1, BMP2K, BMS1, BOD1L1, BPTF, BRAF, BRAP, BRD10, BRD4, BRD8, BTAF1, BTF3, BUB1B, BUD13, C1QBP, C9orf72, C9orf78, CABIN1, CABLES2, CACNG8, CACYBP, CALD1, CALM1, CALM2, CALR, CALU, CAMK2D, CAMSAP2, CAND1, CANX, CAP1, CAPRIN1, CAPZA1, CARD8, CARM1, CARS2, CASC3, CASP1, CASP4, CAST, CBX3, CBX6, CCAR1, CCDC107, CCDC112, CCDC14, CCDC144A, CCDC174, CCDC18, CCDC25, CCDC34, CCDC73, CCDC88A, CCDC90B, CCDC93, CCNL1, CCP110, CCS, CCT2, CCT4, CCT5, CCT6A, CCZ1, CD163L1, CD300E, CD44, CD46, CD53, CD58, CDC40, CDC50A, CDCA8, CDH12, CDK11A, CDK11B, CDK13, CDK5RAP2, CDKN1C, CEBPB, CEBPZ, CEBPZOS, CEMIP2, CENPF, CENPK, CEP120, CEP290, CEP350, CEP57, CEP63, CEP95, CERT1, CES2, CFDP1, CHD1, CHD2, CHD3, CHD9, CHMP4B, CHMP5, CHORDC1, CIRBP, CKAP2, CKAP5, CKB, CLASRP, CLCN3, CLEC12A, CLEC2D, CLEC7A, CLINT1, CLIP1, CLNS1A, CLSPN, CLTA, CLTB, CLTC, CMPK1, CMTM3, CNBP, CNOT2, CNTRL, COMTD1, COP1, COPA, COX4I1, COX7C, CPAP, CPSF2, CRBN, CREBBP, CRNKL1, CSGALNACT2, CSNK1E, CSNK1G3, CSNK2A1, CSPP1, CSRNP2, CTNNA1, CUL1, CUL4A, CUL4B, CUX1, CUX2, CWC15, CWC25, CWC27, CWF19L2, CYBA, CYBB, CYFIP2, CYTH1, DAAM1, DARS1, DAZAP1, DCAF13, DCUN1D5, DDHD2, DDIT4, DDX10, DDX11, DDX17, DDX18, DDX21, DDX27, DDX3X, DDX42, DDX52, DEK, DENND1B, DENND5A, DGAT1, DHFR, DHX29, DHX34, DHX36, DHX40, DHX9, DIAPH1, DIAPH2, DIAPH3, DIP2B, DIS3, DISP2, DLG1, DLG2, DLG3, DMXL2, DNAH3, DNAJA1, DNAJB6, DNAJC13, DNAJC2, DNAJC21, DNAJC3, DNAJC8, DNMT1, DNTT, DNTTIP2, DOCK11, DOCK4, DOT1L, DPP7, DTX4, DUSP5, DUT, DYNC1H1, DYNC1I2, DYNC1LI2, DYRK1B, EBF1, EDEM1, EEA1, EED, EEF1A2, EEF1B2, EEF1D, EEF2, EGR1, EGR3, EIF1, EIF1AX, EIF2B1, EIF2S1, EIF2S2, EIF2S3, EIF3A, EIF3B, EIF3C, EIF3CL, EIF3D, EIF3H, EIF4A1, EIF4G2, EIF5, EIF5B, EMILIN2, ENO1, ENY2, EP300, EP400, EPB41L2, EPRS1, ERBIN, ERC1, ERCC1, ERF, ERN1, ERO1B, ERP44, ERRFI1, ESF1, ETF1, ETS1, EVI5, EXOC1, EXOC5, EZH1, F13A1, FADS3, FAIM, FAM107B, FAM111B, FAM120B, FAM133B, FAM13A, FAM204A, FAM209A, FAM3C, FAN1, FAR1, FASN, FBL, FBXL12, FCHO2, FCHSD2, FEZF2, FGF13, FKBP15, FMNL2, FMR1, FNBP1, FNBP1L, FNIP1, FOS, FRG1, FUBP3, FUS, FXR1, GAB3, GABPA, GADD45A, GADD45B, GADD45G, GAS7, GATAD2A, GBP2, GCH1, GDF9, GGNBP2, GIGYF2, GIMAP4, GIMAP7, GINM1, GLRX, GLRX3, GLS, GLYR1, GMPS, GNAS, GNB2, GNL3, GNL3L, GNPTAB, GOLGA2, GOLGA4, GOLGA8B, GOLGB1, GOLIM4, GOLM2, GON4L, GPBP1, GPC4, GPS2, GRAMD4, GRK2, GRK3, GRSF1, GSG1L, GSPT1, GSR, GTF2B, GTF2H2, GTF2I, GUCD1, GYS1, H3-3A, HAPSTR1, HAT1, HBP1, HBS1L, HCN1, HDIP1, HEATR3, HECTD1, HIPK3, HMGB1, HMGB3, HMGCS1, HMGN2, HMGN5, HMGXB4, HNF1B, HNRNPA1, HNRNPA2B1, HNRNPA3, HNRNPC, HNRNPCL1, HNRNPCL2, HNRNPD, HNRNPDL, HNRNPK, HNRNPL, HNRNPM, HNRNPR, HNRNPU, HNRNPUL2, HOMER1, HOOK3, HS3ST4, HSBP1, HSP90AB1, HSP90B1, HSPA4, HSPA5, HSPA8, HSPA9, HSPB8, HSPD1, HSPH1, HTATSF1, HUWE1, HYCC1, ICE1, ID1, IFIT2, IFNAR2, IGLL1, IK, IKZF1, IL10RA, IL6ST, IL7R, IPO5, IPO7, IQGAP1, IQGAP2, IRAG2, IRF3, IRF7, IRS2, ISY1, ITGAM, ITPRID2, ITSN2, IVNS1ABP, JAK1, JAK2, JAKMIP2, KCNJ2, KCNK6, KCTD3, KDM1A, KDM2A, KDM5B, KDM7A, KHDRBS1, KIAA0586, KIAA1191, KIF14, KIF20B, KIF2A, KIF3B, KIF4A, KIF5B, KLC1, KLF4, KLF5, KMT2A, KMT2B, KMT2C, KMT2E, KPNA1, KPNA3, KPNB1, KTN1, LARP4, LARP7, LARS1, LAS1L, LBR, LCP1, LENG8, LEO1, LIG1, LMNB1, LMO2, LNX1, LONP1, LRIF1, LSM14A, LTA4H, LTV1, LUC7L2, LUC7L3, LUZP1, LYSMD3, LYZ, LZIC, LZTR1, MACF1, MAF, MAGEB10, MAGI3, MAGOH, MAML1, MAML2, MAN1A2, MANBA, MAP1B, MAP3K1, MAP3K11, MAP4K4, MAP7D3, MAPKAP1, MAPRE1, MARCKS, MARCKSL1, MAT2A, MATR3, MBD2, MBNL2, MBTD1, MCM3, MCM4, MCUR1, MDM2, MED4, MEF2A, MEF2C, METAP2, METTL14, MFAP1, MFGE8, MIA3, MICU2, MIDN, MIER1, MIX23, MKNK2, MMADHC, MON2, MORF4L1, MOXD1, MPHOSPH10, MPHOSPH6, MPHOSPH8, MRC1, MRE11, MRPL33, MRPS23, MRPS35, MS4A4E, MS4A6A, MSL3, MSN, MT-ATP8, MT-ND1, MT-ND5, MTDH, MTF2, MTHFD1L, MTHFD2, MTREX, MTUS1, MYBL2, MYO1F, MYO5A, N4BP2L2, NAA16, NAA38, NAALADL2, NACA, NACA2, NAMPT, NAP1L1, NAP1L4, NARS1, NASP, NBN, NBPF11, NBPF14, NBPF19, NBPF9, NCAPD2, NCBP3, NCF2, NCKAP1L, NCOA3, NDUFA13, NELFB, NEMF, NEURL1B, NFATC2IP, NFE2L2, NFKBIB, NIN, NIPBL, NKAP, NKAPD1, NKTR, NLK, NLRP2, NLRP3, NOAZFP, NOL8, NOLC1, NOP53, NOP58, NOS1, NOTCH2, NPHP3, NPIPB3, NPIPB4, NPL, NPM1, NRBP1, NRDC, NRP1, NSA2, NSF, NSMCE2, NSRP1, NSUN2, NUCB2, NUCKS1, NUCLEOLIN, NUDCD3, NUDT4, NUP50, NUP62, NUSAP1, NXF1, OAT, OAZ1, OAZ2, OFD1, OGFRL1, ONECUT3, OPCML, OSBPL8, OSBPL9, OTUD6B, P2RX4, P2RY8, P4HA1, PAFAH1B1, PAG1, PAIP2, PAN3, PAPOLA, PARP14, PARP2, PARP8, PAWR, PAXBP1, PBDC1, PCBP2, PCF11, PCGF3, PCM1, PCNA, PDAP1, PDCD10, PDCD11, PDCD4, PDCD5, PDE3B, PDHA1, PDIA4, PDIA6, PDPR, PDXDC1, PDZD8, PELP1, PFDN1, PFDN4, PFKFB3, PHACTR3, PHB2, PHF14, PHF20L1, PHF6, PHGDH, PIBF1, PICALM, PIK3R1, PILRA, PITPNB, PJA2, PKN2, PLAG1, PLK3, PLS3, PLXNA3, PMS2, PNCK, PNISR, PNN, PNPLA2, PNRC2, POLR1D, POLR3D, POLR3G, POR, PPFIA1, PPFIBP1, PPIA, PPIG, PPIL4, PPM1A, PPP1R12A, PPP1R12C, PPP1R15A, PPP1R15B, PPP2R2A, PPP4R2, PPP6R3, PRDM2, PRDX1, PRDX5, PRELID3B, PRKCB, PRKX, PRP4K, PRPF38B, PRPF6, PRRC2B, PRRC2C, PRX, PSIP1, PSMA3, PSMA4, PSMA7, PSMC1, PSMD1, PSMD6, PSME1, PSME3IP1, PSPC1, PTBP2, PTEN, PTGES3, PTPN11, PUM1, PUM3, PXK, QKI, QSER1, R3HDM1, RAB10, RAB18, RAB21, RAB3C, RAB6A, RAB8A, RABEP1, RABGAP1, RAC1, RAD21, RAD23B, RAD50, RAD51AP2, RAI14, RALA, RALBP1, RALGAPA2, RAN, RANBP17, RANBP9, RAP1B, RARS1, RASGEF1B, RASGEF1C, RAVER1, RBBP5, RBBP6, RBBP8, RBL2, RBM17, RBM25, RBM26, RBM27, RBM28, RBM39, RBM6, RBMX, RBMXL1, RBPJ, RCHY1, RCN1, RDX, REPS2, RESF1, REXO2, RFC1, RGL1, RGS18, RHOT2, RIC1, RICTOR, RIF1, RIN2, RMND1, RNASEH2B, RNF130, RNF168, RNF20, RNF214, RNF216, RNF40, RNFT1, RNH1, RNMT, ROBO1, ROCK1, RPAP3, RPF2, RPL11, RPL13, RPL13A, RPL14, RPL15, RPL17, RPL18, RPL19, RPL23, RPL23A, RPL24, RPL26, RPL27, RPL3, RPL31, RPL34, RPL35A, RPL36A, RPL37, RPL38, RPL5, RPL7, RPLP1, RPLP2, RPN2, RPS11, RPS12, RPS14, RPS15, RPS15A, RPS17, RPS18, RPS19, RPS2, RPS21, RPS23, RPS24, RPS25, RPS27, RPS27A, RPS3, RPS5, RPS6, RPS6KA2, RPS7, RPS9, RPSA2, RRBP1, RRP7A, RSBN1L, RSF1, RSL1D1, RSL24D1, RSRC1, RSRC2, RTF1, RTN3, RUFY1, RWDD1, SACK1E, SACS, SAE1, SAFB, SAFB2, SAMD11, SAMHD1, SAR1A, SARAF, SBNO1, SCAF11, SCAPER, SCCPDH, SCYL2, SDCBP, SDCCAG8, SDHA, SEC14L1, SEC62, SEC63, SELENOP, SENP6, SERBP1, SERINC1, SERINC5, SERP1, SESN2, SET, SETD3, SETD5, SETDB1, SETSIP, SETX, SF3B1, SFPQ, SH3BGRL, SH3GLB1, SH3KBP1, SHROOM4, SKIC3, SKP1, SLBP, SLC12A3, SLC1A5, SLC38A10, SLC38A2, SLC4A1AP, SLC4A7, SLC7A5, SLK, SLMAP, SMAD4, SMARCA2, SMARCA5, SMARCC1, SMARCD1, SMARCE1, SMC1A, SMC2, SMC3, SMC4, SMC5, SMN1, SNRPB, SNRPB2, SNTB1, SNU13, SNX2, SNX24, SNX4, SNX5, SNX6, SOCS3, SPAG9, SPAST, SPATS2L, SPECC1, SPECC1L, SPEN, SPI1, SPRED1, SPTBN1, SPTY2D1, SQSTM1, SRA1, SREK1, SREK1IP1, SRGAP2, SRGAP2B, SRGAP2C, SRP14, SRP54, SRP72, SRRM1, SRRT, SRSF10, SRSF11, SRSF6, SSB, SSBP1, SSBP2, SSR1, SSRP1, ST13, ST8SIA4, STAG2, STAT3, STIP1, STK10, STK17B, STK38, STK38L, STK40, STMN1, STRBP, STRN4, STT3B, SUB1, SUCO, SUDS3, SUMF2, SUPT16H, SUZ12, SWAP70, SYAP1, SYNRG, SYPL1, TACC1, TAF11, TAF3, TAF4, TAOK1, TAOK3, TARDBP, TARS1, TASL, TASOR, TBC1D15, TBC1D4, TBCA, TCEA1, TCEAL4, TCEAL9, TCERG1, TCF25, TCOF1, TEC, TENM3, TENT2, TENT4A, TERF1, TERF2IP, TET2, TFAM, TFDP1, TGFBR1, THOC2, THOC7, THRAP3, TIMM23B, TIPIN, TLK1, TLR4, TM9SF3, TM9SF4, TMCO1, TMED5, TMEM18, TMEM185A, TMF1, TMPO, TMSB10, TNFAIP2, TNFRSF10D, TNFSF9, TNPO1, TNRC6B, TOB1, TOLLIP, TOM1, TOMM20, TOMM40, TOP1, TOP2A, TOP2B, TOR1AIP2, TP53BP2, TPI1, TPK1, TPM4, TPP2, TPT1, TRA2A, TRAF3IP3, TRAP1, TRAPPC13, TRIM21, TRIM22, TRIM33, TRIM4, TRIM44, TRIO, TRIP13, TRPM7, TSC22D3, TSEN34, TSG101, TSNAX, TSPYL2, TSR1, TTC1, TTC17, TTYH3, TUBB3, TUBB4A, TUBB4B, TUBGCP3, TUT4, TUT7, TXNL4A, TXNRD1, TXNRD2, U2SURP, UBA2, UBAP2, UBAP2L, UBASH3B, UBE2Q2, UBE3C, UBN1, UBR2, UBXN1, UBXN4, UFL1, UIMC1, UPF2, UPF3A, UPF3B, UQCRB, URI1, UROS, USO1, USP1, USP16, USP33, USP47, USP48, USP8, USP9X, UTP11, UTP23, UTP3, UTP6, UTRN, VAV1, VDAC2, VKORC1L1, VMP1, VPS13A, VPS13B, VPS13C, VPS26A, VPS26C, VPS29, VPS35, VPS4B, VTI1A, WAC, WASF2, WDFY2, WDHD1, WDR11, WDR47, WDR70, WIZ, WNK1, WRN, WTAP, XBP1, XPA, XPO1, XRCC5, XRCC6, XRN1, XRN2, YARS1, YARS2, YBX1, YEATS4, YLPM1, YTHDC1, YTHDF2, YWHAB, YWHAE, ZBTB44, ZBTB7A, ZC2HC1B, ZC3H11A, ZC3H13, ZC3H15, ZC3H6, ZC3H7A, ZCCHC7, ZCCHC8, ZDHHC14, ZFAND5, ZFHX3, ZFR, ZFYVE16, ZIC5, ZMAT1, ZMAT2, ZMYM2, ZNF106, ZNF207, ZNF254, ZNF292, ZNF326, ZNF337, ZNF503, ZNF550, ZNF701, ZNF780B, ZNF845, ZNF91, ZRANB2, ZRSR2, ZSWIM6, ZUP1
Column: 41375_2022_1621_MOESM14_ESM.xlsx-Dataset_S1B-Unnamed_4
Caption: profiling of efficiently transdifferentiated cells, which was validated by the shift in the corresponding CD**1**  Dataset S1

Genes (1227): AARS2, ABCA1, ABCG1, ABHD11, ABHD17B, ABLIM2, ABO, ABT1, ABTB1, ABTB3, ACTN1, ACTR2, ADAMTS12, ADAMTS17, ADARB1, ADARB2, ADCY1, ADCY9, ADGRA1, ADGRA3, ADGRB1, ADGRD1, ADNP, ADNP2, AEN, AFAP1, AFF1, AFF4, AFTPH, AGAP1, AGPAT3, AHDC1, AHRR, AJAP1, AK3, AKAP17A, AKNA, AKT1, ALDH3B2, ALK, ALPK2, AMMECR1L, ANKHD1-EIF4EBP3, ANKLE2, ANKRD11, ANKRD33B, ANKRD36, ANKRD36B, ANKRD50, ANO1, AP2A2, AP4M1, AP5B1, APBA2, APP, ARF6, ARHGAP11A, ARHGAP23, ARHGAP35, ARHGAP5, ARHGDIA, ARHGEF10, ARID1A, ARID1B, ARIH2, ARK2C, ARL10, ARL15, ARL4C, ARMC8, ARRDC3, ASAP1, ASAP2, ASMTL, ASS1, ASTN2, ASXL1, ASXL2, ATAD2B, ATG4B, ATN1, ATP11A, ATP12A, ATP2B2, ATP5PF, ATP9B, ATXN7L1, AUTS2, AVIL, B3GNT2, B4GALNT3, BACH1, BACH2, BAG4, BAHCC1, BAHD1, BAMBI, BANP, BCL11A, BCL11B, BCL2, BCL2L1, BCL7A, BDH1, BHLHE40, BICD1, BIRC6, BLK, BLM, BMP7, BPHL, BPI, BPNT2, BRAT1, BRD1, BRD2, BRD8, BSND, BTBD3, BTBD6, BTN3A2, BTN3A3, BTNL9, BYSL, C14orf132, C1R, C21orf58, C4orf50, C8orf74, CABLES2, CACNA1B, CACNA1C, CACNA1H, CACNB4, CACNG2, CALM1, CALY, CAMK2B, CAMK2G, CAMSAP1, CAMTA1, CAPN11, CAPN15, CASC3, CASZ1, CBLN3, CBS, CBX2, CBX4, CCBE1, CCDC12, CCDC14, CCDC60, CCDC85C, CCM2, CCN4, CCND3, CCNL1, CCNT1, CCNT2, CCNY, CD109, CD248, CD5, CDC42BPA, CDC7, CDH13, CDH23, CDH4, CDH5, CDHR2, CDK13, CDK5RAP2, CDK6, CDKN1B, CDV3, CEBPG, CEBPZ, CELF2, CENPK, CEP192, CFAP97, CFAP99, CGGBP1, CHAC1, CHAF1B, CHCHD2, CHCHD6, CHD2, CHD5, CHD6, CHD7, CHD9, CHID1, CHLSN, CHMP1B, CHRFAM7A, CHRM2, CHRNA7, CHST12, CHST13, CHST15, CHSY1, CIAO1, CIITA, CITED2, CITED4, CKS2, CLASP1, CLBA1, CLDN14, CLEC14A, CLIC6, CLINT1, CLIP1, CLIP2, CLMN, CLN8, CLPTM1L, CMIP, CNNM4, CNOT12, CNOT8, CNTNAP2, CNTNAP5, COL18A1, COL23A1, COL27A1, COL4A2, COL5A1, COL6A2, COLGALT1, COMMD5, COPS2, COPS7B, COQ8A, CPNE1, CPNE7, CPSF6, CREBBP, CREBZF, CRLF2, CRMP1, CROCC2, CRYL1, CSF2RA, CSK, CSMD1, CSNK1A1, CSNK1D, CSRNP1, CSRNP3, CSTB, CSTF2T, CTDSP2, CTNND2, CTSC, CUL4A, CUX1, CXCR4, CYBC1, CYP4F11, DAGLB, DALRD3, DCAF8, DCLK1, DDI2, DDIT4, DDX21, DDX4, DDX42, DDX54, DDX6, DENND2A, DENND3, DEPP1, DESI2, DFFB, DGKG, DICER1, DIDO1, DIP2A, DIP2B, DIP2C, DIPK1B, DIPK1C, DIS3L, DISC1, DLGAP1, DLGAP2, DNAH17, DNER, DOCK1, DOCK10, DOCK8, DOP1B, DPH1, DPH7, DPP6, DRC4, DSC1, DSCAM, DTX1, DUSP4, DYNC1H1, DYRK1A, DYRK2, DYRK3, DYSF, E2F2, EAF2, ECSCR, EEF1D, EFNB2, EGFR, EGLN1, EGLN3, EGR1, EHMT1, EIF3A, EIF4EBP1, EIF4G1, EIF5B, EIPR1, ELF2, ELL, ELP3, EMC1, EMILIN1, EML1, ENTPD2, ENTPD4, EP400, EPAS1, EPB41, EPB41L2, EPHA3, ERCC5, ERG, ERICH1, ESR1, ESYT1, ETS2, EVC2, EWSR1, EXD3, EXOSC6, EZR, F7, FABP5, FADS2, FAM110A, FAM131A, FAM135B, FAM156A, FAM167A, FAM20C, FAM234B, FAM3B, FAM53B, FAT1, FAT3, FBRS, FBRSL1, FBXL15, FBXL17, FBXL3, FBXO33, FBXO41, FBXO42, FBXO5, FBXW2, FBXW7, FCER2, FEM1B, FGF9, FHIT, FJX1, FKBP5, FLI1, FLRT1, FOSL1, FOSL2, FOXK1, FOXN2, FOXN3, FOXO1, FOXO3, FOXO6, FSCN2, FYN, FYTTD1, GABPA, GABRR3, GALM, GALNT1, GALNT2, GALNT7, GALNT9, GALR1, GART, GAS6, GATD3, GCSAM, GEN1, GET4, GFRA2, GID8, GLB1L3, GLIS1, GLRX5, GLS, GMDS, GMEB2, GNA12, GOLGA5, GOLGA6L2, GOLGA6L22, GOLGA6L6, GOLGA8A, GOLGA8B, GOLM1, GOLPH3, GPAT4, GPBP1, GPR146, GPR173, GPR35, GPSM1, GRAP, GRB10, GRHL3, GRID1, GRIK4, GRM4, GSDMD, GTF2I, GTPBP6, GYPC, H2AC12, H2BC12L, H2BC13, H2BC14, H3-3A, H3-7, H3C13, H4C11, H4C14, H4C8, HAPSTR1, HBA2, HCFC1, HDAC4, HECTD4, HERC2, HERC3, HGH1, HGSNAT, HIPK2, HK2, HLA-A, HLA-B, HLA-DMA, HLCS, HLX, HMBS, HMCN2, HMGB1, HMGB2, HMGN1, HMGN2, HMGN4, HNF1A, HNRNPA0, HNRNPA2B1, HNRNPA3, HNRNPAB, HNRNPF, HNRNPL, HNRNPR, HOOK2, HPCAL1, HPS3, HPS6, HPSE2, HS6ST1, HSF2BP, HSH2D, HSPA1A, HSPA1B, HSPA1L, HUNK, HUS1, ICOSLG, IER5, IFFO2, IFNAR1, IFNAR2, IGF1R, IGFN1, IGLL5, IKZF1, IL16, IL17RA, IL3RA, ILF3, IMPDH2, INPP5A, INPP5D, IP6K2, IQSEC1, IRF2BP2, IRF4, IRS1, IRS2, IRX2, ITGA5, ITPKB, JADE2, JAG2, JAKMIP1, JAKMIP3, JARID2, JPT1, JUN, KANK1, KAT6B, KBTBD11, KCNG1, KCNG2, KCNIP1, KCNJ12, KCNJ18, KCNJ6, KCNMA1, KCNN3, KCNQ2, KCNQ3, KDM2B, KDM4B, KDM5B, KDM6A, KDM6B, KDSR, KHNYN, KHSRP, KIAA0930, KIAA1958, KIF21B, KIF25, KIF26A, KISS1, KLC1, KLF10, KLF11, KLF2, KLF6, KLF9, KLHDC4, KLHL11, KLHL21, KLHL24, KLHL36, KLHL6, KLHL9, KMT2C, KSR2, LAIR1, LAPTM5, LBHD1, LDB1, LDLRAD4, LEF1, LGR6, LHPP, LIMD1, LINGO1, LMF1, LOC102724594, LPA, LPAR5, LPAR6, LRFN4, LRP1, LRP8, LRPAP1, LRRC14, LRRC27, LRRC3, LRRC8C, LRRC8D, LSG1, LYPD8, LZTR1, MACROD1, MAD1L1, MAGEF1, MAGOH, MAK, MAL, MAML1, MAML3, MAN1C1, MAN2B2, MAP1A, MAP1S, MAP3K1, MAP3K4, MARS2, MARVELD1, MAZ, MBD4, MBNL2, MBP, MCF2L, MCL1, MCM3, MCM3AP, MDFI, MDK, MDM4, MED13, MED13L, MEF2C, MEGF6, METRNL, MEX3B, MEX3C, MFHAS1, MGA, MGAM, MGAT5, MIA3, MICAL3, MICALL1, MID1IP1, MIDN, MINAR1, MKI67, MLPH, MLXIP, MNMIP1, MPPED1, MPRIP, MRFAP1, MROH1, MROH5, MRPL16, MRPL43, MRPS18B, MRPS25, MSL2, MSRA, MT-ATP6, MT-CO3, MT-CYB, MT-ND3, MTCL1, MTCL2, MTDH, MTERF4, MUC2, MUC3A, MUC4, MUC5AC, MUC5B, MUC6, MUC7, MYC, MYH11, MYH9, MYLIP, MYO1F, MYO5A, MYO7A, MZB1, NCAPG2, NCBP2, NCBP3, NCF4, NCOA2, NCOA5, NDUFAF3, NDUFB4, NECTIN1, NECTIN2, NEDD4L, NEK11, NEU3, NFATC1, NFIL3, NGEF, NGRN, NIBAN2, NID2, NIN, NINJ1, NIPA1, NIPBL, NKD2, NLRC5, NMT2, NOG, NPEPL1, NPHP4, NPIPA1, NR3C1, NRIP1, NSD1, NSG2, NSMCE3, NSMF, NSRP1, NTM, NUFIP2, NUMA1, NUP153, NUP210, NUP214, NUP50, NUTM2E, NXN, NYNRIN, OGDH, OGFR, OGT, OPCML, OPRL1, ORAI1, ORAI2, ORAI3, OTUD1, OTUD4, OVOL2, OXSR1, P2RX5, P2RY8, PACS2, PAF1, PAG1, PAK2, PAM16, PAN3, PANK3, PAPOLA, PARP14, PATZ1, PAX5, PC, PCBP3, PCDH9, PCF11, PCGF3, PCMTD1, PCMTD2, PCNT, PCNX1, PCP4, PDE10A, PDE9A, PDIK1L, PDP1, PDXK, PELI2, PEPD, PEX6, PGAM1, PGBD5, PGGHG, PHACTR3, PHF12, PHF2, PHF21A, PHKG2, PHLPP1, PIAS4, PIK3CA, PIK3R1, PIP4P2, PIWIL1, PKD1, PKN2, PKNOX1, PLEK2, PLEKHA2, PLEKHG2, PLEKHM2, PLEKHO1, PLG, PLK4, PLXNA3, PLXNA4, PLXNB2, PLXND1, PMEPA1, PNPLA7, POLR1A, POLR1B, POLR2B, POLR2D, POLR2J, POLR2J3, POMK, POP7, PPFIA1, PPIP5K1, PPP1R18, PPP1R9B, PPP2R2C, PPP2R2D, PPRC1, PRCC, PRDM15, PRIMA1, PRKAG2, PRKAR1B, PRKCA, PRKCE, PRKCZ, PRMT6, PRNP, PROB1, PROZ, PRR5-ARHGAP8, PRRC2A, PRRC2B, PRRC2C, PSMC1, PTCH1, PTDSS1, PTP4A1, PTPN12, PTPRE, PTPRM, PTPRN2, PTTG1IP, PUS1, PWP2, PXDN, QRICH1, R3HCC1, RAB11FIP3, RAB17, RAB37, RAB40B, RAF1, RAI1, RANBP1, RANBP2, RAP1B, RAP2A, RAP2B, RASA3, RASAL1, RASGRF1, RASGRF2, RBBP6, RBBP7, RBFOX2, RBM12B, RBM14-RBM4, RBM15, RBM15B, RBM23, RBM38, RBM4, RBM48, RBM6, RBPJ, RCAN1, RCOR1, RCSD1, REEP1, RER1, RERE, RESF1, RETREG1, RETREG2, REV1, REXO1, RGL1, RGMA, RHOB, RHOG, RILPL1, RIMBP2, RIN2, RMI1, RNASET2, RNF144A, RNF146, RNF168, RNF213, RNF41, RNFT2, ROCK1, RPH3AL, RPL36AL, RPTOR, RPUSD1, RPUSD4, RREB1, RRP1, RRP12, RRP1B, RSF1, RSPH1, RTEL1, RTN4, RTN4R, RUMY2, RUMY3, RUMY4, RUNX1, RXRA, RYBP, SAFB, SAP18, SART3, SASH3, SBNO2, SCAF4, SCLT1, SCNN1B, SDC3, SDCBP, SDHAF2, SEC14L1, SEC24B, SEC61A1, SEMA4D, SERF2, SERINC2, SETD1A, SETD2, SETD5, SFMBT2, SFT2D2, SH3BGR, SH3PXD2A, SHANK2, SHC3, SHOC2, SIK1, SIK2, SIN3B, SIPA1, SLAMF1, SLC10A7, SLC12A7, SLC15A4, SLC19A1, SLC1A4, SLC20A2, SLC25A29, SLC25A36, SLC25A37, SLC2A9, SLC30A4-AS1, SLC35E1, SLC35E2B, SLC35F3, SLC39A14, SLC3A2, SLC43A1, SLC4A5, SLC5A3, SLC66A2, SLC6A3, SLC7A1, SLFN13, SLIT3, SLX9, SMAD1, SMAD7, SMIM12, SMOC2, SMPD4, SNRNP35, SNRNP70, SNTG2, SNX22, SOCS6, SOD2, SON, SORBS2, SORCS2, SOX11, SOX4, SP1, SP3, SPAAR, SPATA3, SPEF2, SPEN, SPI1, SPN, SPNS3, SPOCK1, SPPL2B, SPPL3, SPRED1, SPTB, SPTBN1, SRCAP, SREK1, SRGAP2, SRGAP2B, SRGAP2C, SRP14, SRSF4, SRSF6, ST3GAL2, ST8SIA4, STARD8, STAU1, STK10, STK35, STKLD1, STX16, STX3, SUMO1, SUMO3, SUN1, SUN3, SUPT3H, SVOP, SYK, SYNCRIP, SYNE3, SYT11, SYT2, SYTL3, SZRD1, SZT2, TAB2, TACC3, TAF4, TAFA1, TAFA5, TARDBP, TASOR, TBC1D14, TBC1D9B, TBCC, TBL1X, TBL1XR1, TBXAS1, TCEA3, TCF20, TCF7L2, TCL1A, TCP10L, TET3, TFDP1, TGFBRAP1, TGIF2, TGOLN2, THAP4, THBS2, THEMIS2, THOC3, THRAP3, THSD4, TIAL1, TIAM1, TIAM2, TIMM8A, TIPARP, TJP1, TLNRD1, TMED9, TMEM11, TMEM121, TMEM123, TMEM131L, TMEM132C, TMEM132D, TMEM175, TMEM178B, TMEM181, TMEM185B, TMEM255B, TMEM63C, TMSB4X, TNFAIP3, TNFRSF10B, TNFRSF13C, TNFRSF1A, TNFRSF21, TNFRSF8, TNS1, TNS3, TOLLIP, TOM1, TOP2B, TP53BP2, TP53I11, TP53I13, TPCN2, TPO, TRA2B, TRABD2B, TRAF3IP3, TRAF5, TRAK1, TRAPPC10, TRAPPC9, TRIB1, TRIB2, TRIM41, TRIM50, TRIM56, TRIO, TRPM2, TSC22D2, TSC22D4, TSHZ1, TSNARE1, TSPAN14, TSPAN4, TSPEAR, TTC7A, TTC9C, TTLL11, TTYH3, TUBB, TUBB4B, TUBB6, TUBGCP3, TUG1, TWIST2, TXNRD2, TYMS, U2AF2, UBA7, UBALD2, UBASH3A, UBASH3B, UBE2G2, UBE2K, UBE2L3, UCKL1, ULK1, UNC5A, UPK3A, URB1, USP10, USP34, UST, UXS1, VAMP5, VAV2, VCPIP1, VEGFA, VHL, VKORC1L1, VPREB1, VPS13D, VPS26C, VPS37B, WAC, WAPL, WDFY4, WDR20, WDR25, WDR35, WDR45B, WDR6, WIPI2, WNK1, WTAP, WWC3, XKR4, XPO1, XXYLT1, XYLT1, XYLT2, YBEY, YBX1, YTHDF1, YTHDF2, YTHDF3, YWHAG, YWHAQ, ZBED1, ZBED3, ZBTB10, ZBTB14, ZBTB18, ZBTB2, ZBTB21, ZBTB44, ZBTB7B, ZC3H18, ZC3H3, ZCCHC3, ZDHHC14, ZFC3H1, ZFHX3, ZFP36L1, ZFP36L2, ZFX, ZHX2, ZMIZ1, ZMYND19, ZMYND8, ZNF207, ZNF236, ZNF282, ZNF316, ZNF362, ZNF423, ZNF511-PRAP1, ZNF513, ZNF516, ZNF609, ZNF623, ZNF639, ZNF703, ZNF704, ZNF746, ZNF764, ZNF862, ZNHIT6, ZSCAN2, ZXDC
Column: 41375_2022_1621_MOESM14_ESM.xlsx-Datset_S1C-Unnamed_4
Caption: profiling of efficiently transdifferentiated cells, which was validated by the shift in the corresponding CD**1**  Dataset S1

Paper: PMC9343246
